Paper: PMC10959720
Source: Rummagene, which extracts columns of genes from supplementary tables. Genes are given as human symbols even where the study used another organism, and not in the table's order.

Column: mmc1.docx-0-Gene
Genes (28): YIPF6, IGF2BP1, NUP107, SLIT2, SLC47A1, OPHN1, FBRSL1, STEAP2, EDA2R, OSBPL5, UBASH3B, CDK14, PIAS1, LCORL, STARD8, FAF1, GIP, NKD1, ACER3, RXFP2, SLC6A4, EFNB1, ABI3, VSIG4, PHOSPHO1, AR, NCAPG, RAD51B

Column: mmc1.docx-1-Gene
Genes (49): ACVR1, GIP, ACVR1C, GPD2, RAD51B, TXLNA, VSIG4, STEAP2, NLK, EDA2R, CCDC148, AR, NKD1, NF1, STARD8, CDK14, MSI2, FRS2, YIPF6, GTPBP10, KCNIP4, MSRB3, SLC47A1, ZFYVE26, BAZ2B, SLIT2, IGF2BP1, KSR1, CLDN12, MTMR9, RAB3IP, LCORL, WDSUB1, LYRM9, KPNA6, WSB1, NCAPG, RXFP2, NOS2, TANC1, NUP107, OPHN1, ZNF804B, FZD1, FAF1, BEST3, NR4A2, UBASH3B, CFAP69
